Paper: PMC5288878
Source: Rummagene, which extracts columns of genes from supplementary tables. Genes are given as human symbols even where the study used another organism, and not in the table's order.

Column: 12906_2017_Article_1581.nxml--Target_gene
Caption: The chondrocytes were collected and total RNA was extracted using RNeasy Protect Mini kit (74**1**)  Primers used in this studyGAPDHCOL2A1ACANMMP13IL6
Genes (5): ACAN, COL2A1, GAPDH, IL6, MMP13
